Source: Rummagene, which extracts columns of genes from supplementary tables. Genes are given as human symbols even where the study used another organism, and not in the table's order.

Genes (7): ALDH1A3, CALML5, KRT14, KRT17, KRT19, KRT23, OLFM4
Column: 13058_2024_Article_1939.nxml-Table_1-Antigen

Paper: PMC11656586
